Paper: PMC11620291
Gene lists read by software from the paper's tables and supplementary files (Rummagene). Names were converted to human gene symbols, whatever the organism studied; row order is not kept.

Column: res-135-1193-s001.pdf-1-KLRG1
Genes (6): CD8A CD4 CTLA4 CD27 B3GAT1 CCR7
